Gene lists read by software from the paper's tables and supplementary files (Rummagene). Names were converted to human gene symbols, whatever the organism studied; row order is not kept.

Genes (83): ADCY8 APLP2 BNIP5 BPTF BRD4 C1orf185 C4BPA C8A CAB39L CADPS2 CAPN8 CATSPERE CC2D1A CFAP43 CFTR CLYBL CNNM1 CNST COG4 COL4A2 CRB1 CSTB CUL2 DAB1 DARS2 DENND1A DESI2 DNAJB6 DPP6 EPS15 EXD1 FAF1 FBLIM1 FCSK FYB2 GOLGA1 GOLGA5 INO80D KCNH8 KHDRBS3 KLHL20 LGMN LTBP2 MAGI2 MED8 MTHFD1L MTUS1 NAMPT NAV3 NCALD NCAPG2 NEK9 NOVA1 NR6A1 NRXN3 NTM PARD3 PCSK2 PDE1C PHACTR2 PLCE1 PLXNC1 PPFIBP1 PTPRN2 RNF214 SCAI SIPA1L1 SMYD3 SPATA6 STXBP5 TMEM260 TMEM68 TMPRSS2 TOX2 UST UTRN VIPR2 VPS36 WAC XKR4 ZBTB41 ZNF7 ZNF804B
Column: Table_6.XLSX-Sheet1-Symbol

Paper: PMC10950068
